Gene lists read by software from the paper's tables and supplementary files (Rummagene). Names were converted to human gene symbols, whatever the organism studied; row order is not kept.

Genes (31): BHLHE40 BHLHE41 BMAL1 BTRC CLOCK CREB1 CRY1 CRY2 CSNK1D CSNK1E CUL1 FBXL3 FBXW11 NPAS2 NR1D1 PER1 PER2 PER3 PRKAA1 PRKAA2 PRKAB1 PRKAB2 PRKAG1 PRKAG2 PRKAG3 RBX1 RORA RORB RORC SKP1 TIMELESS
Column: 12672_2024_1181_MOESM6_ESM.docx-0-Gene

Paper: PMC11272767
